Paper: PMC3269029
Gene lists read by software from the paper's tables and supplementary files (Rummagene). Names were converted to human gene symbols, whatever the organism studied; row order is not kept.

Column: v1.xml-Table_I-Sample_name
Genes (7): F9, F10, F12, F8, ATP5PF, F11, F7
